Source: Rummagene, which extracts columns of genes from supplementary tables. Genes are given as human symbols even where the study used another organism, and not in the table's order.

Genes (564): ABCC11, ABCC8, ABCG5, ABRA, ACSM1, ACTG2, ADAD2, ADAMDEC1, ADAMTS3, ADAMTS5, ADAMTSL1, ADCYAP1, ADGRG1, ADGRG3, ADGRG5, ADORA2B, AGTR1, AGTR2, AHRR, AIF1, AKAP12, AKR1B10, AKR7A3, ALDH1L1, ALDH3A1, ALDH3B2, ALG3, ALS2CL, AMN, ANKFN1, ANKRD1, APLP1, ARHGEF37, ARL13A, ARL4C, ARMC1, ARRDC1, ARSD, ASAP1, ASPG, ASXL3, ATP10B, ATP13A5, ATP5PD, BASP1, BCL2A1, BCL3, BCL6, BCL6B, BEST4, BHLHE41, BICDL2, BMP5, BNIPL, BUB1, C13orf42, C2, C2CD4B, CALD1, CALML4, CCDC102B, CCDC150, CCDC158, CCDC88A, CCL11, CCL2, CCL3, CCL3L3, CCL4, CCL4L2, CCL5, CCL8, CCNE2, CCNO, CCR1, CD1E, CD209, CD274, CD300E, CD69, CD86, CD8A, CDC42BPG, CDCA8, CDH2, CDNF, CELF4, CELSR1, CELSR2, CEMIP, CENPE, CES2, CFHR3, CGB7, CHODL, CHST6, CIMAP1A, CKAP2, CLDN1, CLDN14, CLDN16, CLEC2B, CLIC4, CLSPN, CNNM1, CNRIP1, COL27A1, COMT, CPS1, CRELD2, CSF3, CSNK2A3, CX3CL1, CXCL10, CXCL3, CXCL5, CXCL9, CYP2B6, CYP3A43, CYP4A22, CYP4F11, CYP4F3, DCAF5, DCC, DCST2, DDR1, DENND5B, DEUP1, DHRS3, DISC1, DLGAP5, DLX4, DMKN, DNAJB13, DNAJC15, DSCAML1, DTNA, DUOX2, DUOXA1, DUOXA2, ECE2, EDIL3, ELMO3, ENPP1, ENPP2, ENTPD3, EPHA2, EPHX1, EPHX3, EPN3, EPS8L1, EPSTI1, EPYC, ESRP2, EVI2A, EVPLL, F11R, FAM110A, FAM131B, FAM186B, FAM221B, FAM86B1, FASLG, FBXO5, FBXW10, FBXW10B, FCER1G, FCGR1A, FCGR3A, FERMT2, FGA, FGB, FGF18, FGF7, FGFBP1, FGG, FHIP1A, FIGN, FLNC, FPR1, FPR2, FXYD3, FZD6, G0S2, GADD45B, GALNT13, GAN, GASK1B, GBP1, GBP4, GBP5, GCA, GCH1, GCKR, GDAP1L1, GFI1, GGCX, GJA5, GLI4, GLRA1, GNAL, GNG4, GNLY, GOLGA2, GOLGA6L9, GPC1, GPC6, GPCPD1, GPR15, GPR158, GPR84, GPT, GRAMD1B, GREM1, GRHL1, GRIN3A, GRTP1, GSDMA, GSTM1, GSTT2B, GZMA, GZMB, GZMH, H1-5, H4C13, HAS3, HASPIN, HEATR4, HFM1, HLA-G, HMGB2, HMGCLL1, HMGN2, HOMER2, HOXB6, HR, HS6ST2, HYAL3, ID2, ID4, IDO1, IFNG, IGF2, IL10, IL11, IL15, IL18RAP, IL2RB, IL32, IL6, ILDR1, INA, INHBA, IQANK1, IQCH, IRF1, IRF6, IRGM, IRX1, IRX2, IRX5, ITGAE, KANK4, KCNJ8, KCNT2, KCTD1, KCTD12, KCTD14, KCTD16, KIAA1671, KIF15, KIF5C, KLK10, KLRC1, KLRC2, KLRC4, KNTC1, KRTAP5-11, KRTCAP3, L1CAM, LACC1, LAD1, LCK, LCN2, LDAF1, LDHD, LDOC1, LEAP2, LEKR1, LGALS1, LHX9, LIF, LILRB2, LILRB3, LILRB4, LIMS4, LMNB1, LOX, LRCH2, LYVE1, MAGEA3, MAGEA6, MAGIX, MAN1A1, MAPK4, MAPKBP1, MARCKS, MBD6, MCM6, MEGF11, MEOX2, MEST, MFSD2B, MKRN2OS, MMD, MMP14, MPP7, MPPED2, MPZL2, MSANTD3-TMEFF1, MTMR7, MTMR8, MUC20, MYBL1, MYL9, MYO7A, NAB2, NACAD, NAPRT, NASP, NCAM1, NCAM2, NCAPG, NECAB1, NECTIN4, NHSL3, NKG7, NME1-NME2, NME9, NNMT, NOXRED1, NPIPB15, NPIPB9, NR1H3, NRSN1, NRXN1, NSG1, NTF4, NTN3, NTN5, NUDT17, NUF2, NUTM2E, NUTM2G, NWD1, OLFML2B, OPRK1, ORC1, OSM, OXCT1, P2RY2, PABPC4L, PABPC5, PACSIN3, PCDHB14, PCDHB9, PCDHGA1, PCDHGA7, PCDHGB4, PDCD1LG2, PDE3A, PDE4B, PERM1, PFKFB4, PHLDA3, PITPNM3, PLA2G4B, PLA2G7, PLAG1, PLAU, PLAUR, PLCH2, PLEK, PLEKHO2, PLIN1, PLN, PLPP2, POLR3H, POU2AF3, POU2F3, PPEF2, PPP1R13L, PPP1R18, PPP2R3A, PRDM1, PRF1, PRH2, PRKG1, PROM2, PROSER2, PROX1, PRRT2, PRRX1, PRSS12, PRSS22, PSAPL1, PSG1, PSMB9, PSORS1C1, PTGS2, QPCT, RAB38, RAB39A, RAB43, RAP2A, RARG, RARRES2, RASA3, RASSF4, RELN, RGS16, RGS4, RIMBP3B, RNF103-CHMP3, RNF182, RNF39, RPS10-NUDT3, RTN4R, RUNX2, RXFP1, RXRA, S100A1, SACK1H, SAMSN1, SCG2, SCG3, SEC11C, SEMA3A, SEMA3D, SEMA6B, SERPING1, SERPINI1, SERTM2, SFMBT2, SGCB, SGO2, SGPP2, SHH, SHISA6, SHROOM2, SIGLEC14, SIGLEC5, SIGLEC7, SKAP1, SLAMF7, SLAMF8, SLC10A1, SLC16A11, SLC16A13, SLC16A5, SLC22A1, SLC29A4, SLC2A3, SLC30A10, SLC36A4, SLC47A2, SLC4A10, SLC67A1, SLC6A9, SLCO5A1, SLF1, SLFN11, SMAD3, SMOC1, SNAP25, SNX10, SOCS3, SOWAHC, SOX10, SPAG8, SPATA31C1, SPINK5, SPINK7, SPMIP8, ST6GALNAC2, ST6GALNAC5, STAB2, STAP2, STAT1, STC1, STMN1, STRIP2, SUCNR1, SUSD4, SYNGR3, TACR2, TACSTD2, TAGLN, TAS2R3, TBX15, TBX6, TCEAL7, TDRD6, TEKT4, TFAP2C, TFF3, TGM2, THBS1, THBS2, TLR5, TMEM150B, TMEM177, TMEM200A, TMEM26, TMEM40, TMIGD3, TMPRSS4, TNFAIP6, TNFRSF11B, TNFSF13B, TNFSF4, TNK1, TNNI1, TP63, TPH1, TRIM2, TRIM55, TRIM7, TRO, TRPS1, TRPV6, TSPYL6, TTLL7, TUBB3, UACA, UGT1A1, UGT1A3, UGT1A4, UGT1A6, UGT3A1, UNC13A, UPK3BL1, VCAM1, VCAN, VEGFC, VGLL3, VN1R1, VSIG10L, WARS1, WFIKKN1, WIPF1, WNT2, WNT2B, WNT7B, XCL1, XKR4, YIPF2, ZBTB32, ZDHHC1, ZNF20, ZNF541, ZNF559-ZNF177, ZNF683, ZNF750
Column: 12967_2023_3901_MOESM3_ESM.xlsx-Table_S3-Supplementary_Table_4_List_of_differentially_expressed_genes_in_low-muscularity_patients_compared_to_high-muscularity_patients
Caption: The tumor RNA-sequencing data (Illumina HiSeq 2500) of 1**3**  Additional file 3: Table S1. Human Protein Atlas (HPA) list of 2943 secretory genes predicted using majority decision-based method for secreted proteins (MDSEC). Table S2. Lung cancer cell lines and lung tumor 3D organoids. Table S3. List of differentially expressed genes in low-muscularity patients compared to high-muscularity patients. Table S4. List of cachexia-inducing factors described in the literature. Table S5. List of genes specifically expressed in exhausted tumor CD8+ T cells according to Guo et al., 2018

Genes (25): CCL2, CD40LG, CSF1, CSF2, CSF3, CXCL12, CXCL8, FGF2, HGF, IFNA1, IL10, IL15, IL17A, IL1B, IL4, IL6, LEP, LIF, MMP13, PDGFB, TGFA, TNF, TNFSF10, TNFSF11, VEGFA
Column: 12967_2023_3901_MOESM3_ESM.xlsx-Table_S4-Supplementary_Table_4_List_of_cachexia-inducing_factors_described_in_literature

Genes (12): AKAP12, CCL8, CD300E, CEMIP, CSF3, IL6, LYVE1, MTMR7, NCAM1, PDE4B, RNF182, SCG2
Column: 12967_2023_3901_MOESM3_ESM.xlsx-Table_S4-Unnamed_1

Genes (81): ACP5, ANXA5, APOBEC3C, ATP6V1C2, BST2, CCL3, CCND2, CD27, CD38, CD63, CD7, CD82, CDK2AP2, CKS2, COTL1, COX5A, CTLA4, CTSD, CXCL13, CXCR6, DDIT4, DNPH1, DUSP4, DYNLL1, ENTPD1, FABP5, FASLG, FKBP1A, GALM, GPR25, GZMB, HAVCR2, HLA-DRA, HLA-DRB5, HMGN1, IDH2, IFI35, IFNG, IGFLR1, ISG15, ITGAE, ITM2A, KRT81, KRT86, LAG3, LAYN, MYO7A, NDFIP2, PARK7, PDCD1, PDIA6, PHLDA1, PRDX3, PRDX5, PSMB3, PSMC3, PSMD4, PSMD8, PTTG1, RAB27A, RANBP1, RBPJ, RGS1, RGS2, SAMSN1, SARDH, SIRPG, SIT1, SNAP47, SNRPB, STMN1, SYNGR2, TIGIT, TNFRSF18, TNFRSF1B, TNFRSF9, TNIP3, TOX, TPI1, UBE2L6, VCAM1
Column: 12967_2023_3901_MOESM3_ESM.xlsx-Table_S5-Supplementary_Table_5_List_of_genes_specifically_expressed_in_exhausted_tumor_CD8_T_cells_according_to_Guo_et_al_2018

Paper: PMC9921698
